Paper: PMC12356864 (part 2 of 4)
Gene lists read by software from the paper's tables and supplementary files (Rummagene). Names were converted to human gene symbols, whatever the organism studied; row order is not kept.

Column: 41698_2025_1023_MOESM2_ESM.xlsx-Additional_file_5_Table_S2-Unnamed_16
Genes (2302): CPLX1, PLEKHM3, XPO6, GPRC5B, TLN2, ANKMY1, FAAP20, C2orf81, HJV, PLXNC1, ANKRD33B, UPB1, BICRAL, ARHGEF17, TNFRSF10D, FHL3, RHBDD3, IFNGR2, UNC13D, PHC2, ABCF1, MYO1B, DNAAF3, COX4I2, SNAPC2, PTGER4, ERGIC1, CHI3L1, CDC42EP1, ABR, ITGA4, LYNX1, NBL1, FLOT2, PLXND1, CRYL1, VXN, SRGAP3, BTBD9, IGF2BP2, AGAP3, LAMP5, NKX2-8, SCRN2, LPAR5, EXT1, TACC2, B4GALNT3, EMX1, FRMD8, IGDCC4, TMEM245, CAMK2G, P3H2, MYH10, MNT, KLHL26, PRDM13, ACVRL1, CYS1, FRMD4A, CCN1, LY6G5C, AP2A2, LYN, KCNH5, KCNC1, VWF, SYNGR3, HS3ST3B1, TRAPPC9, PDGFA, HMGA2, BTBD19, PFDN1, TRAPPC5, CRAMP1, NOTUM, TBC1D1, BNIP3, PRAM1, EPHA2, IL17D, SP9, GAPDHS, FBXO34, NTRK1, SRF, C1QTNF3, POC1A, STARD5, PPCDC, NCLN, LRRN2, ITPK1, KCNJ2, RAB11B, SYVN1, XAF1, RILPL2, GPR161, OSBPL5, BANP, NEIL1, MAML2, FHOD1, ZBTB48, ESRRG, ATP6V0A1, C15orf62, LRP4, FLI1, LRRK1, RLBP1, TGFB2, PRRT3, PPP1R14C, IFFO2, NDEL1, KIFC3, CDC42BPB, LMF1, SH3BP4, FES, ANK1, ARHGAP10, GAL3ST2, ZNF385A, TMEM37, INPP5F, RRM2, ST14, SPOCK2, SLC44A3, CELF2, NXPH1, VGLL2, SLC4A11, USP43, CNOT12, SBK2, DIP2C, CAPZB, MAST2, KLHL25, CA6, RYR3, PPFIBP2, KIAA1549, SPG7, CABP1, CALML3, STC2, NFIL3, SH3PXD2B, UBA7, GAD1, ATF6, CAV2, SMAP1, GNG11, LRRC10B, LGALS7B, FLCN, SYN1, CYB5R3, SPTB, SND1, TAOK1, RBP1, KCTD2, FBRS, IGFBP7, TENT5B, EGFLAM, TEX264, CLDN6, SNX11, FLNB, LMAN1L, NES, SYNDIG1L, RGS22, SLC44A4, MEOX2, PBX1, MAST1, EMILIN2, SLC25A13, ZNF672, WBP2, CNTNAP1, ASRGL1, SLC8A2, LRRC8D, ALX4, SLC16A1, ALDOC, TRIT1, TMEM263, MPP2, ST6GALNAC5, POLDIP2, ZBTB38, CACNA1I, AKNA, LHX4, ACMSD, ITGAE, COL9A3, NR1I2, SERPINF2, RING1, PTPN23, IPO5, ARHGEF16, SLC29A1, ASGR1, CORO1C, VIM, INHBA, RFLNA, GRIA1, RTN3, GNA11, NPHS2, KLRG2, PCBP4, FBXO17, PLEKHH2, H1-1, ASAP2, RILPL1, WDR86, DENND1C, PTH1R, WLS, H6PD, STK40, PGRMC1, FAT1, CTSZ, OLFML3, WFIKKN2, CADPS, SYT8, HOXA1, PFN3, LMO4, VAX1, NEK6, ACOX3, FBXO36, ADORA1, TRIM8, STK35, FBLIM1, KLF10, KIF13B, BLOC1S1, HOXB13, EMP1, TMPRSS5, TP53, ITIH5, ZDHHC19, PRSS54, IQSEC1, SLC25A30, TTC22, NPAS3, SYTL2, PAX7, LIMA1, SYNPO, IL21R, ATF6B, MAT2B, TXNRD1, PCNT, ARHGEF10L, ZNF177, GFAP, NMNAT2, IZUMO2, PPP1R18, NPTN, RPH3AL, SPAG17, DYDC2, FLT1, FOXR1, KCNG1, USP18, CD300LG, SSBP3, BORCS8-MEF2B, SLC6A20, PLCG2, AHNAK, CH25H, TUBA8, ZNF438, REX1BD, MARCHF1, ARPP21, GRN, GRTP1, DGKK, HCN4, G0S2, PTK7, RCAN1, CLDN23, CEP85, RP1L1, GCNT2, JAK1, FAM43B, TNNT2, REXO1, ADAMTS7, MORN1, SLC5A10, FOXD3, LIPG, POPDC1, KCNE3, ITPR3, LEPROTL1, RUNX3, SMOC1, ADPGK, ELL2, SLIT2, GRAMD2A, GNAI2, TMEM92, ZBTB47, CBARP, STAC, ABCC1, CD38, KLHDC8A, CSF1, AFF3, LAMA5, CASKIN1, TMEM121, FGR, ECHDC1, FOXI3, S100A2, FHIT, BPIFB2, DDR2, SLC16A5, KRT71, ANXA6, SLC35D3, SMOC2, PACSIN2, PEMT, LAYN, CDX2, TRIO, AKAP13, CLEC16A, CDH11, JRK, KCNA3, CD248, TAGLN, SPATA13, WNT7B, CPA2, ALKAL2, ABCA1, SCAMP4, EOMES, TRIM54, IGFBP5, CERS6, DZIP1, ACTG2, ZC3H3, ECEL1, BMP6, TSPAN11, NCCRP1, SNX5, TSPAN32, NFAM1, ZNF276, INSC, KDM2B, PRRT4, RNF220, MYF6, MYO9B, DGKA, C22orf31, ARHGEF19, CCR7, CCNE1, MYG1, MCPH1, PDE6A, SDK2, ENPP2, MUC4, POU4F1, GRHPR, CACNA1D, LHFPL2, RALGPS1, DPYSL5, HCRTR2, INPP5K, HEG1, HADHA, MACROH2A1, MSRB3, SYNE2, MCEMP1, ABCA7, COL1A2, DAGLA, FLRT2, CD59, FMNL2, TMCO4, HECA, VPS37B, MCF2L2, LAMP3, ANKS1B, XRCC3, MCF2L, HPDL, SLC22A16, RPH3A, OGDH, GALNS, SPEG, ABTB3, PTGIS, BAHCC1, PEG10, P4HA2, RDH5, VAC14, CXXC5, HSF4, RASSF2, LHPP, CCDC146, OAZ2, KCNH7, TRAM2, ZIC2, SFI1, ACSF2, LYRM4, MRAS, TTC7B, MPPED1, CHST6, WWP2, THOP1, HIP1, ATP6V0A4, CAMK2B, TMEM233, DOK7, SIPA1L2, FAN1, HERC5, HVCN1, NR2E1, ZNF205, SLC7A10, PTPRU, DGKI, CAPN13, ST7, KCNIP1, SEC14L1, C19orf38, LOXL1, USP31, ARSI, PABPC4L, FOXC2, SYNC, FUT4, TUT4, ACSF3, SLC2A4, BIRC2, PLSCR4, TF, LDLRAD4, C2orf80, SPNS2, YIF1A, CDH2, LRRC41, CRYAB, APOL6, ASIC3, RUNX1, ALDH3A1, WNT2, CCDC27, METTL24, LRRFIP1, CIITA, CILP, ABHD16A, VTCN1, WNT3, NODAL, AAK1, SLC6A6, DCHS1, BEST4, CC2D1A, CHPF2, TPM4, CES3, MYO10, XPNPEP1, SOX10, SCUBE1, FAM167B, TNFSF11, SHMT2, GGA2, HSF1, LEPROT, DSE, ELAVL1, PROM1, FBXO31, CAPN10, TGM1, ACAA1, ZNF827, B3GLCT, SIL1, SKOR1, TH, BIK, EPN1, ZDHHC3, PLEKHG1, KCNH3, TRPC3, LPL, ITPKB, FAM168B, POPDC2, IGSF9, NUAK1, TMEM220, PLAT, RARRES1, FHDC1, TGFBR3, ABL1, LGALS3BP, LRRN4, PLTP, MXRA7, GJA4, LRRC75A, SUFU, CFAP45, ABCG1, TMEM119, ARF5, BACC1, CSTF3, PRDX5, SPPL2B, CCDC17, TKFC, ITGA9, PRAC1, PTGDR2, FNDC3B, SPARC, DACT2, SPATA33, EFNA2, SPSB4, GNPTAB, TRIM67, JARID2, TBC1D23, LRFN1, FBXL14, RNF122, FXYD1, FBXW7, RIPPLY2, NCKAP5L, NRN1, MSGN1, ITGB1, RIN1, PLXNA1, ANPEP, ADISSP, TBC1D22A, FADS6, PTCRA, NYNRIN, ANKRD35, ZNF319, BCL9L, CRISPLD2, KLHL21, LTB, IQCN, NELFB, FOXQ1, HEBP1, IGFBP3, LIMS2, CRHR1, RSPO2, MEF2C, ABAT, SUMO3, MMP9, LRIG1, AGK, TMEM158, ZDHHC1, EMX2, GAP43, TBX21, PAK4, PODN, MAML3, GRM4, DDAH1, NT5DC3, NT5C1A, CARTPT, SLC39A14, COL6A3, CD40, CDH5, TSPAN9, NRM, RELN, DOK4, TAC3, SHISAL2A, TIPE3, ISLR, CTBP2, SLC37A4, GRIN2C, SHC4, PBRM1, PRELID3B, GLB1L, KRTDAP, AFAP1, LAMB2, KIF25, PER1, HACL2, PRDM2, PLEKHG7, NFATC4, CACNA2D4, HAND2, HTRA3, DNAH2, SLC38A10, SERGEF, RBPJL, CHI3L2, IFNGR1, LCTL, MFSD1, THSD4, SFRP2, LRP5, ING5, LRMDA, PCDH17, TNFAIP3, MFGE8, INPP1, EFR3B, SIM2, SACK1A, EPOP, STK39, TCF7L2, HMG20A, STK36, RGN, SYNM, GSN, GNG7, TBX4, TRPM4, CPA1, TEAD1, LGALS3, KLHL2, CAMK2A, CD6, RGMA, MUSTN1, SOBP, RHPN2, VAV2, SEMA4C, SYCN, TEKTL1, DCPS, PPP1R7, TSPAN3, LRCH1, ENAH, CDK2AP1, IGFBP6, STPG2, LFNG, BRF1, PLEKHG4B, TMEM51, NAV3, NR3C1, ISL2, ADIG, SRGAP1, DNHD1, SNAPC1, BLTP2, ITGA11, TRAPPC3, AKAP19, MYO18A, ERICH1, ARHGAP26, HNF1B, HAAO, TBX2, SLC16A10, CORO1A, NPHS1, ENTPD2, IRAG1, LMTK1, CIMAP2, CPD, SEMA4B, HDAC9, TGFBR1, SLC35F2, FAM180A, GFI1, IL17RA, ENO1, DKK3, MYT1L, MAPK8IP3, LHX1, RIN3, AGPAT1, TNFAIP2, CSF2RB, PPP2R2B, JMJD6, PDCD1, CCL19, SFN, RPAP1, PLXNA4, SLFNL1, PTPRS, LEP, SNED1, LRPAP1, MAP1A, CMTM7, ATXN1, G3BP1, STX18, SIK3, PUM1, CDK14, HSPB2, RIN2, SCGB2B2, HEPHL1, PDLIM2, EPN3, ARL5C, MXRA8, DUOX2, DCAKD, FOLR1, UGT8, NUMA1, SLA, MAEA, MTHFSD, SLC22A23, JCAD, CD44, HSPG2, VCAN, KCNK7, SNX20, C19orf44, MESP1, MFAP2, SHANK3, P2RY1, SPRY2, MCU, SPTBN2, DNAJC6, RAD51B, ANXA13, ALOX5, MCOLN3, NBEA, PPP1R3G, ULBP1, TFAP2A, CGN, APOL2, PRR35, EGFR, LEPR, SLC5A1, MALSU1, GRM3, ETNK1, RAPGEF1, FBXL18, ZEB2, ABCG4, PCCA, INS-IGF2, LTBP2, C22orf23, ITGA5, MRPL23, LIMCH1, AGO2, INSM1, DES, KCTD19, SLC25A26, RAB11FIP3, MGMT, FBXL19, SIRPA, GLB1L3, PRR5, POLE2, NABP1, SMARCD2, COL11A2, TRIM62, CPLANE1, IDO2, CPNE6, NGEF, MMP19, CDH23, CHSY1, LMX1A, PLCD1, COCH, THRB, KLHL18, FGF8, ARHGAP6, CROCC, PDZRN3, DEUP1, PRKAR1B, HILPDA, MRC2, GRIN2D, SMYD3, CMC1, ALDH1A3, TARS3, CSDC2, ITGA7, CDRT4, ZIC5, TRAF7, MED10, TECR, TEX2, SCG5, CREB3L2, ZCCHC14, ADORA2B, AHNAK2, PRRC2A, ST3GAL2, UPF1, ITPKA, ARRDC2, BCAT1, BIRC5, FZD1, PTPRN, CASP2, BAIAP3, TG, ARSB, PHYHIPL, SF3A1, C1orf159, MOG, HOXD4, ADCY5, SCRIB, ARRDC5, ZHX2, RPL31, DPYSL2, SGCD, C1QB, ST3GAL5, WNT11, SPON2, TRAPPC12, MOGAT1, EVA1A, MARCHF3, DLL3, COL16A1, DTX4, APLP2, KTI12, ANKRD45, MAB21L1, CAMK2N2, FARS2, PLEKHH3, BCAN, OCSTAMP, MAPK4, EDN3, FAM184B, FBXL13, OLFM2, AMOTL1, CHCT1, THUMPD2, SLC8A1, PALD1, C1QTNF4, CYTL1, OSR2, FURIN, ATP5MC2, SPATC1, NOL10, TMEM154, CYP26C1, DUSP9, ATP6V1G2, CDA, DMRT2, RETREG2, NCOR2, BCAS3, LRRN1, C6orf15, ZMIZ2, DHRS3, IL4R, RAPGEF5, ADAMTS12, TEX12, GNG4, TSC22D4, SGCE, PRRX2, CORO7, RHBDL3, EEFSEC, ACTA2, PARVA, RTN4RL2, CRHR2, DAAM2, KCNK17, CTPS1, STAT5A, MEGF10, PDGFRA, LRRC32, SLC51A, CSTPP1, DYDC1, NAV1, MDFIC, PC, SOSTDC1, SYDE1, SMPD3, IRAK3, SORBS2, PKLR, LRRC47, TIPE1, TLX3, TNFRSF10B, FOXJ1, SKI, PCOLCE2, GSTO2, FSCN2, CCNK, NR1H2, TCF20, PDE4B, VSX1, ANKRD11, BRD3, ZMIZ1, APOA1, FLVCR2, HHIPL1, RGS3, LY6G6D, PPP1R1B, TOP1MT, TMPRSS4, FBXL22, MADD, TGFB3, SAFB2, SDC1, SYNGAP1, SLC5A6, PKP1, EXTL3, KDM6B, CPNE8, CRACDL, BTG3, MAP3K12, SERTAD4, LTF, CCHCR1, KRT7, MAB21L2, TMUB2, ZSWIM2, ESRP2, SLC16A11, PURA, HERC3, SMYD4, TRIM9, PODNL1, RAX2, IL16, NACC1, MORF4L1, NKX3-2, ACTA1, EPAS1, PGLYRP2, AVL9, FAM13C, WWOX, NKAPL, SIX6, VGLL4, MYBBP1A, TATDN2, CDKAL1, SGF29, RAB11FIP5, EGR4, PPP1R14A, GNAO1, COL27A1, TTYH3, PROX1, MSANTD1, FAM89A, ANGPTL2, FHAD1, SCNN1B, VASH2, MAPRE2, MRPL18, EOGT, TRIM17, PLEKHB1, DRAXIN, KLF14, PUF60, ZPBP2, TP73, ARHGEF7, RXRG, GRAMD4, SACK1F, CENPV, SMYD2, MCAM, KDM4B, LTBP3, VAX2, IGSF21, ITGA3, CDKN1A, SCARA5, ALOX12, LIMD2, APC, GBGT1, DGKZ, TACR3, UAP1L1, CBFA2T3, PIF1, PRSS21, SYN2, PLAU, MAP7D1, WFDC1, SLC12A4, MCC, IKZF4, ECE1, CSRP1, CYP26B1, SORBS1, NRXN1, ST7L, DAP, CA12, DCAF5, CRTC2, IFT38, BAAT, FGFR1, RGS2, FAM78B, DCST1, DCP1A, DMGDH, FOXC1, LRRC43, SYNE1, CYP2U1, GPSM1, SLC9A1, AGPAT2, MITF, LLGL1, KIAA1755, LPCAT1, C8orf34, ZIC4, SAMD4B, AMBRA1, SLC35C1, ITGAM, GFRA3, HK1, EHMT2, TIMM44, FAM174B, SP8, NPR3, SLC23A2, GATA6, KLHL33, WNT4, APEH, FAM222A, MUSK, DBX1, GPR62, LHX6, CETN1, PRAP1, ITSN1, ZAR1, TGM7, CHRDL2, VANGL2, MYH11, TRIM15, CTNNA2, WNT9B, ABCC8, PPFIA3, PFN4, S100A5, SLC4A4, KIAA1217, MFAP4, PKM, GPX7, FRMD5, ZNF106, NNAT, WRAP73, RAPGEF3, TBR1, DISP3, UCK2, NDRG2, CXCL12, RNF216, POU3F3, ERICH6B, PSORS1C1, SLC66A3, TMEM40, GPR150, SLC12A7, OAF, HIC1, NDST1, FOXJ2, RASGRF1, NAXD, ZNF609, HOXD3, KATNIP, NPNT, JMJD1C, TAFA3, DDIT4L, DBP, SNAP25, SEMA6C, SIM1, SERPINF1, CHD5, GHRH, NLGN2, HAPLN3, SLC2A2, RGS12, SPRY1, GHSR, TRMT2A, MTURN, GTPBP4, FAM181A, SLC2A9, CRY2, F7, TRERF1, SZT2, RORA, ARHGAP25, NPHP4, AVPR1B, CHD4, CREB3L1, GALNT15, CHD7, CALHM3, FXYD2, BAIAP2L2, TADA2B, ASPSCR1, KCNK3, USP36, FOXG1, DBN1, CCDC50, ANXA11, CASQ1, FSTL1, COL4A2, ZBTB17, COL12A1, MYL9, TRIM65, CPT1B, SLC35G2, SLC6A12, GLDN, MYH9, MEGF8, FUT1, SMAD3, IL32, SPHK1, PHETA2, KANK4, FMNL3, ACOT7, FHL2, JAG2, OXT, TBC1D9B, RAB36, ZFYVE21, RAP1GAP, INTS3, KCNMA1, ACVR1, NOL4L, SALL2, PXDN, CRTC1, PTPN3, TTYH2, BABAM2, VEGFA, ZNF7, PLEKHG2, SYNPO2, NHSL1, ARID1B, PCDH8, RBM19, GAL3ST3, NFYB, ZAP70, SLITRK3, DCLK1, LINGO3, CACNB4, TARBP2, POR, GLI2, ZFPM1, DGKD, CAMK1G, KRT81, SNX32, RASAL2, SOCS7, CCDC40, CRADD, ALS2CL, SMS, AFAP1L2, GUCY2D, TJP3, PRR14L, EML1, CAPN2, SLC9A3, SVOPL, CDO1, IGDCC3, CABP7, SPAG6, ZNF385B, WNT1, ACOT11, SLC12A8, TNFRSF11B, ZNF436, EEIG1, NHSL3, CD180, GPR180, SOX21, NOP14, GMDS, BAHD1, VSNL1, ZHX3, NKD1, HSPA12A, EDN2, ODAD4, STK24, MPG, POLK, CHST2, MAP3K14, ASTN2, RETN, NFKBIL1, NOX5, HPD, PACS2, LTO1, ZNF521, BANF2, SETD1A, NUDT1, COL1A1, GPBAR1, LMO2, VWA2, LRBA, KIF21B, HES5, MGAT4B, SH3PXD2A, GXYLT2, TLL2, ATP2A3, MAST4, BPGM, TBCD, STIM2, HS6ST1, GJB5, HOXA4, ATOH8, AKR7L, SSPN, ETFBKMT, SURF4, RBPMS2, EMILIN1, AQP2, FAM107A, IL17RD, WDTC1, EBF1, RTN4R, TICAM1, GPR107, SPTBN5, MEF2D, MTSS2, NEDD9, TMEM196, B3GAT2, XXYLT1, FAM131A, RFTN2, BCOR, MYORG, WNT10A, FAF2, WDR88, ZNF467, ABLIM1, CYP1A1, SLC22A11, LDHB, SLC39A11, CUX1, EDNRA, IL2RB, IRF4, PCYT2, LY86, ZNF212, SDF4, PATJ, CMIP, RREB1, GYPC, KRI1, CACNA1H, RUSC2, TAL1, UCKL1, ZDHHC7, DNAJC17, SRCIN1, SLC25A10, TRIM71, CLN8, RNF39, AQP5, GPR83, SERINC5, LONP1, DLEC1, DNAJB2, ARHGEF25, SMG6, ACP7, SLC16A12, CARMIL2, LRRC8C, HACD3, HS6ST2, TANC1, BAG6, NR1D1, ALDH4A1, ALDH5A1, NDUFS2, SYNJ2, CA5A, ARVCF, ATP6V0D1, TRIM72, HPCAL1, TANGO6, UCN, MCM7, PCDHGB3, SOX9, FBN1, COL26A1, ATG7, FAM193A, RPTOR, FBN3, CHCHD6, TMEM121B, TMEM200B, ITGB3, PANX2, ARMC12, ADAMTSL3, VSX2, PXDC1, RAB8A, RBMS1, NID2, DND1, PNMA8A, FKBP1A, TRIM35, AOC2, ADD3, EBF3, CCAR2, PTDSS1, BARHL2, SLC60A1, LEF1, CCDC88C, TRAF3, GTF3C1, LMCD1, TRIM26, PICALM, TINAGL1, CDC42BPG, INPP4A, INF2, KCNK4, PRR29, DOC2A, MTA1, MICALL2, SULF1, PTPN14, CCDC86, CCNY, TM6SF1, ITGB4, INKA2, ODC1, CCDC12, PYROXD2, PFKFB3, SH2D4B, PRICKLE2, WNT3A, PRR7, PLA2G3, TNS3, HENMT1, C1QTNF1, HOXA7, SERPINA12, PGS1, SH2B2, FOXP1, MOB1B, BOC, PRKCG, TRANK1, EGFL8, HOXD13, ERICH5, FRMD6, SLX9, SNX18, CLYBL, SLCO2A1, BCAM, MGARP, GARIN5B, EGF, PLXNA2, NR2C2, MINK1, CD2BP2, MGLL, MYADML2, HCRTR1, SEZ6L2, AHDC1, CACHD1, ALDH16A1, RRAD, TNPO2, NOTO, MLST8, ARMC2, SMAD6, ZDHHC14, POM121L2, SPSB1, FGF2, ANKH, INO80, IFFO1, SLC25A25, PLIN1, GPR155, TK2, GALNT18, SLC25A37, FOXK1, MAN1C1, HDAC4, GRB10, CELF5, CAMTA1, UBE2I, SRSF12, GREM1, LRRN4CL, DSC3, DZIP1L, COL11A1, ZFAT, TTC28, CEBPA, KRT86, CFAP90, KRT32, AURKC, DNM2, PRR5-ARHGAP8, CHIC2, GRK6, GUCA1A, CCDC148, TMPRSS2, PPM1G, MYO1E, CPT1A, PARP15, LYSMD4, MMRN2, ATOH1, LATS2, DOK3, PDLIM4, NSD1, PLXNB2, NISCH, PXN, DUSP29, CELSR2, EXOC3L2, TLX1, GSG1L, TCF23, ANKFY1, SLC14A1, SLC27A1, ITPRIPL1, FGF18, ORAI3, GRHL3, CDKL5, UBTF, KCNQ1, ABCB4, PAX3, FLII, MTUS2, TCF25, PNPLA1, EVX1, LBH, BNC1, EPHB3, ZBTB16, TBX15, TMBIM1, HOXA3, PGLYRP1, TENM4, TMC8, YPEL1, TRABD, P2RX6, TMEM106C, MEOX1, PPP1R2, TMPRSS6, RNF121, PIEZO1, GPR6, SLC67A1, FBRSL1, SLC45A3, WNT16, DNM3, TLR9, VWC2, SSC5D, LPIN1, FAM76A, SOD3, CASZ1, RCN3, CFAP61, STRA6, ID1, F2RL3, MAD1L1, SMIM24, BEGAIN, SMAD9, FZD9, RIPK4, ZNF750, TLE3, CACNG4, LETMD1, SDK1, GAL3ST4, HIVEP3, SLC25A2, DENND2B, RGS7BP, YJEFN3, BNC2, SHF, AOPEP, C1S, RETREG1, NAB2, TIMP2, RIMS3, GALNT6, PARD3B, ALAS1, EVX2, BDKRB1, MLC1, ASIC2, TSPAN2, ADORA3, ADORA2A, FAM20C, CSF3, CHMP6, ZC3H7B, RCSD1, TTC38, SF3B3, TRPM1, MACF1, LHX9, KIAA1671, PDIA4, STARD13, PRX, OXSR1, ZFAND3, SOCS1, TCF7L1, AK1, HOXC8, CUEDC1, PHF20, NOL9, DLX1, TCOF1, FGF19, CAVIN1, RAP1GAP2, SP6, HECTD4, CLMB, CPNE5, ADAMTS4, KCNS1, LZTS2, THY1, MGAT5, CCL22, CLASP1, ACSL1, GOLGA3, CPXM2, NFIA, TNS1, INPP5A, SLC6A11, SEMA6B, BCAS4, SLC30A3, GALNT9, TLCD3B, EXOC3L4, NID1, AEBP1, MICAL3, COL28A1, FLNC, SLC15A1, DHX33, PPM1H, CA3, IFT140, CARD9, PSAT1, CPA5, PINX1, LIMS1, SBF2, PCBP2, RUNX2, RBM44, ANKS1A, CCDC181, HOXC4, SLC12A5, CIDEC, CDIP1, FAM193B, TMEM204, PRKCZ, BARD1, AUH, TNFRSF1A, CD9, ALDH1L2, ABHD2, MEST, PYY, SVIL, RHBDL2, MSLN, COXFA4L2, ITIH3, SYT12, EPHA5, FBXO21, ADA, MICAL2, ADCY4, SYNE3, GUCA1B, SHROOM1, BAIAP2, GET4, FILIP1, RGS20, CSNK1G2, ARID5A, PCDHGB2, CACNA1G, NMUR1, PRKCE, EPHA10, SGPL1, DLL4, RGR, KIF3B, ALPL, NRARP, RAB8B, DOK5, RASGRP2, FGF21, C1QL1, TBC1D14, MBL2, KLHL3, ARL4C, PANK4, ACCS, PTPRF, LIMK1, SESN2, RGS17, PALLD, TRDMT1, ANO1, USP2, CARS1, LUZP1, KIF1A, PXK, CHN2, DNER, SEC31B, EEF1A2, GMEB2, ELN, FOXL2NB, RXRB, LRP1, FGF1, YBEY, PALM, RBPMS, EMILIN3, BIN3, ZNF608, GSX2, ILDR2, PLAC1, MBNL2, SLFN11, LRATD1, SNORC, KIF7, IHH, ADAP1, NIBAN2, PDE4D, VWA1, POU2AF3, LOXL2, L3MBTL4, EPB41L4B, DNMT3A, RASGRF2, TRIM29, ACOXL, COBL, PCDHGA2, MXD4, CXCL6, BCAR1, SLC15A2, ARAP3, MYO5C, SPMIP8, ACADL, HMOX2, RAB27A, EIF4G1, TNXB, CNTN2, TMEM216, NRBP2, POU2AF2, FGF9, SPEF1, TSNARE1, SH3RF3, CDK10, TAMALIN, LTC4S, LAMA4, MMP14, DLEU7, STARD3NL, FLYWCH1, NEXN, INA, SQSTM1, SBNO2, TRNP1, PBX2, SCAI, LARS2, ALDH3B1, EGR2, FGFRL1, CMTM5, TCIRG1, PPP1CC, HS3ST2, RXRA, GAREM2, EHD1, PAQR7, CELSR3, ARHGAP40, TTBK1, TNFAIP8, GDF6, RELT, CDC25A, FCMR, HOMER3, RAMP1, AHRR, RFX1, CBLN3, RAI1, LNX1, OSR1, DOCK2, CBL, ST6GAL2, RCCD1, CYTH1, EFCAB6, MPRIP, SV2C, SNCA, SLC13A4, PKN1, CCNJ, GPC1, GSTA4, CX3CL1, NPFFR1, GP1BA, PPP1R16B, SLC43A2, ADGRD2, ARHGAP45, PHF21A, TBC1D24, BEAN1, RASGEF1C, COL23A1, COL18A1, CPEB1, IGF2BP1, CCDC71, CLIP4, KANK1, WIPF1, KCNAB3, DAB2IP, ADAMTSL5, C1R, CHST11, CLIP2, CRIM1, JPH2, SCRT2, PRMT2IP, HAS3, USP44, PVR, CCDC33, MTCL3, ILK, ZIC1, PTTG1IP, ITGB5, PSKH2, MFHAS1, RAD51AP2, STIM1, ALPK1, RNF150, SMARCB1, ZNF787, STEAP2, MTMR10, C11orf86, COX7A1, CLIC3, LYST, LPP, FOSL2, EIPR1, CYGB, AQP1, TOLLIP, ALKAL1, ADGRG1, GRK5, NT5DC1, TTYH1, SHANK2, RECK, GABBR1, PLXNB1, SMIM43, C11orf91, S100A3, CEP112, CHLSN, KSR1, SSH1, FZD7, ICAM2, PLPPR2, HOXD8, DUSP7, DEGS2, GFPT2, CARD14, MATN4, FSIP1, TSC2, HOXA13, IL11RA, PHLDB1, MTSS1, SLC2A1, ANKRD55, VWA7, TPM2, ERN1, WNT2B, PRRC2B, CHST3, NEK4, POU2F2, GRID1, LTK, C1QL3, ADPRHL1, AIRE, EMC10, CHADL, AJUBA, CLDN14, GAS1, PRKX, NAGS, CAVIN3, GEM, POMC, SYTL1, SIRAL2, KSR2, TGFB1I1, TMEM131L, CEMIP, NAV2, CCDC9B, DMRTA2, PEBP4, KCNJ13, PAX2, DTNA, CYP1B1, SH2B3, SOX2, ADCYAP1, PI4KB, CCDC8, PPIL1, TFAP2C, GPRC5C, NTN1, PLB1, DAZAP1, ELK3, JPH3, LIPC, CYFIP1, CCR10, CDK6, SCHIP1, PLCL2, LAMB1, TMEM201, GATB, HMX2, FSCN1, PHAF1, RBM38, ANKS3, KIAA1614, ACTN1, SLC35F1, SCARF2, SNAP47, HOPX, PLD2, CLCF1, EPS8L1, PPP1R10, TNRC18, CLDN15, SOX18, INTS1, SLC27A3, RPL22, ZBTB4, TTLL10, TNFRSF1B, DIS3L2, RTN4RL1, DAB2, CPXM1, ZNF775, SHISA3, CCNJL, TULP1, FCGRT, APCDD1, MYF5, MXD3, NKX2-4, AKR1B1, KCNIP2, CD82, SMO, CLDN19, ABHD14A, BRD4, CPT2, SLC30A10, AKTIP, DUOX1, FGF22, FOXL2, ZNF513, LMNA, PHLDA3, RASSF1, NGFR, SEMA3G, AGAP1, HOXA10, WNT5B, PRSS12, HRK, PLEKHA6, GRIK4, PPP6R2, SPTBN4, SH3GL1, CDCP1, IQCE, IRF9, THADA, ANO10, SH3TC1, NR1H3, SPOCD1, VWA8, MAG, CHID1, BICDL2, TAFA1, RAD18, TENT4A, WDR81, MCFD2, TBC1D31, RNF44, KRABD3, C1QL2, STAC2, LYPD1, PDZK1IP1, ADAMTSL1, GPR139, CHST8, SOX11, KL, MUC2, MAGI2, CLDN11, AZU1, SLC1A2, PDLIM7, NHERF2, PHOX2B, CDT1, REC8, MAML1, SFRP5, AGER, CDKN1C, NCS1, ZFTA, RIPPLY3, DNAH10, MLXIP, CORIN, GJA3, OPA3, NFIX, UBR4, USP35, DNASE1L2, IL27RA, C1QL4, DYRK2, THRA, CD22
